Paper: PMC10878314
Gene lists read by software from the paper's tables and supplementary files (Rummagene). Names were converted to human gene symbols, whatever the organism studied; row order is not kept.

Column: jmdh-17-711.nxml-Table_1-Code
Genes (9): ATP5PF, F10, F11, F2, F3, F5, F7, F8, F9
